Gene lists read by software from the paper's tables and supplementary files (Rummagene). Names were converted to human gene symbols, whatever the organism studied; row order is not kept.

Genes (16): SFTA2, CLEC18A, GMPPB, FBXO7, QPRT, HLA-DPB1, DPYSL5, IBSP, VARS2, BTNL2, LGI4, PPP6R2, HLA-F, DGKB, HLA-DRB1, ZSCAN31
Column: v1.xml-Table_1-Gene_Symbol

Genes (11): IBSP, FBXO7, DGKB, GMPPB, PPP6R2, CLEC18A, VARS2, SFTA2, DPYSL5, LGI4, QPRT
Column: v1.xml-Table_2-Gene_Symbol

Paper: PMC13544130
